Paper: PMC6075738 (part 11 of 18)
Gene lists read by software from the paper's tables and supplementary files (Rummagene). Names were converted to human gene symbols, whatever the organism studied; row order is not kept.

Column: NIHMS977848-supplement-6.xlsx-PureEmbryonal_to_NonSemOREmbry-Unnamed_518
Caption: we defined a ranked series of miRNAs that distinguish seminoma, EC, and other NSGCTs (**Table S5**)
Genes (1637): AADAT ABAT ABCC6 ABCC9 ABHD4 ABHD8 ABL1 ACADSB ACAP3 ACKR3 ACOX2 ACTA1 ACTC1 ACVR2A ACY3 ADAMTS1 ADAMTS18 ADAMTS19 ADAMTS3 ADAMTS6 ADAMTS7 ADAMTS8 ADAMTS9 ADCY2 ADCY5 ADCY6 ADCY8 ADGRB2 ADGRF4 ADGRL3 ADH6 ADRA1A ADRB3 ADSS1 AFP AGPAT3 AGPAT4 AGR2 AGRN AGT AGXT AHDC1 AHNAK AHSG AJM1 AJUBA AK3 AK9 AKAP13 AKAP19 AKAP6 AKR1D1 ALCAM ALDH3B2 ALDH5A1 ALDOB ALK ALPI ALPK2 ALPK3 ALX1 AMBP AMOT AMOTL1 ANG ANGPT2 ANKAR ANKMY1 ANKMY2 ANKRD1 ANKRD36 ANKRD50 ANKRD52 ANKRD6 ANKS1B ANKS4B ANO8 ANOS1 ANPEP ANTXR1 ANXA9 APCDD1 APCDD1L APOA4 APOBEC2 APOLD1 APOM APPBP2 APPL2 ARB2A ARHGAP21 ARHGAP24 ARHGAP28 ARHGAP35 ARHGAP6 ARHGEF17 ARHGEF4 ARHGEF40 ARL10 ARL14 ARMCX3 ARMCX6 ARNT2 ARSB ARSJ ASAP2 ASB13 ASB16 ASCL4 ASGR1 ASXL1 ATAT1 ATF7 ATOH7 ATOSA ATP10B ATP13A4 ATP1A2 ATP1B1 ATP2B2 ATP9A ATXN7L3B AUTS2 B3GALNT1 B3GALT1 B3GAT2 B3GNT8 B3GNT9 BAHCC1 BAZ1A BAZ2B BBS1 BBS10 BBS5 BCAM BCAR3 BCAS1 BCAT2 BCHE BCKDHB BCL2L2 BCL7C BCO1 BCORL1 BDKRB2 BIVM BLTP1 BMF BMP1 BMP2 BMP3 BMP4 BMP5 BMP7 BMPER BRINP3 BRSK1 BTBD19 BTBD3 C10orf71 C14orf132 C15orf62 C17orf100 C17orf78 C1QL4 C1QTNF3 C1QTNF7 C1RL C1orf116 C1orf198 C1orf21 C20orf204 C20orf96 C21orf58 C22orf15 C2orf72 C3orf18 C4orf36 C5 C5orf24 C6 CA11 CA14 CABLES2 CACNA1C CACNA1D CACNA1G CADM1 CADM4 CALML4 CAMK2A CAMK2D CAP2 CAPN13 CAPN14 CAPN6 CAPN7 CAPN8 CAPN9 CARD8 CARF CASK CASP12 CBLB CBLN2 CBX5 CCBE1 CCDC102A CCDC122 CCDC142 CCDC148 CCDC154 CCDC177 CCDC183 CCDC191 CCDC30 CCDC40 CCDC68 CCDC85A CCDC92 CCL15 CCND1 CCND2 CCNG2 CD1A CD99L2 CDC14A CDC20B CDC42EP3 CDH12 CDH13 CDH17 CDH20 CDH22 CDH24 CDH6 CDHR2 CDHR3 CDHR5 CDK19 CEACAM5 CELF2 CELSR1 CEP162 CEP290 CERK CERS6 CFAP44 CFC1B CFL2 CFTR CGB7 CHD7 CHD9 CHMP3 CHN1 CHRM2 CHRM3 CHRNG CHST9 CIC CITED2 CIZ1 CLCF1 CLDN18 CLDN19 CLDN2 CLHC1 CLIC6 CLIP2 CLIP4 CLSTN3 CLUL1 CLVS2 CLXN CMTM5 CNIH3 CNKSR3 CNN3 CNTN3 CNTN5 CNTN6 CNTNAP1 CNTNAP4 CNTRL COBLL1 COL13A1 COL18A1 COL19A1 COL21A1 COL23A1 COL24A1 COL27A1 COL2A1 COL4A1 COL4A2 COL4A5 COL4A6 COL5A2 COL9A2 COLEC12 COLGALT2 COLQ CPA6 CPED1 CPLANE1 CPS1 CPZ CRABP2 CRACD CRACR2B CRB2 CREB3L3 CROT CRTC3 CRX CSAD CSGALNACT2 CSMD3 CSPG4 CSRNP3 CST4 CSTPP1 CTDSP2 CTF1 CTNNB1 CTSE CTTNBP2 CUBN CUEDC1 CUEDC2 CUL7 CUL9 CXCL14 CXCL6 CXXC4 CYP26A1 CYP26B1 CYP2J2 CYP2W1 CYP3A5 CYP4A11 CYP4F3 CYP4X1 CYTL1 D2HGDH DACH2 DACT3 DBH DCAF5 DCBLD2 DCDC2 DCHS1 DCLK2 DCX DDAH2 DDHD2 DDR1 DDR2 DENND11 DENND5B DGKB DHFR2 DIO1 DIO3 DIP2A DIP2C DIPK2A DIRAS2 DISP1 DKK1 DLL1 DLX5 DMPK DNAJC22 DNM1 DOCK1 DOK4 DOK6 DPP10 DSCAM DTX3 DTX4 DUOX2 DUSP19 DUSP6 DYNLT5 DZIP1 DZIP1L EBF2 EBF4 EDAR EDNRA EDNRB EEF1AKMT3 EEPD1 EFCAB7 EFEMP2 EFHC1 EFNA1 EFNA5 EFNB1 EFNB3 EFS EGF EGFR EHBP1 EHD3 EHF ELAC1 ELOVL2 EME2 EMILIN3 EML1 EMP1 EMP2 ENAM ENC1 ENKUR ENPEP ENPP7 ENTPD3 ENTPD5 EPC1 EPHA3 EPHA4 EPHB2 EPHB3 EPHX2 EPM2AIP1 EPS8L3 EPX ERLN ERP27 ESPNL ESRRG ETS2 EVC EXD2 EXT1 EYA1 EYA2 F10 F2RL2 F7 FAAH2 FABP1 FABP7 FADS1 FAM111A FAM111B FAM114A1 FAM131A FAM131C FAM13A FAM161B FAM167A FAM171A1 FAM171A2 FAM171B FAM174B FAM181B FAM217B FAM227B FAM3D FAM89A FAM8A1 FARP1 FARP2 FAT3 FAT4 FAXDC2 FBLN7 FBN2 FBN3 FBXL2 FBXO17 FBXO3 FBXW8 FCER1A FER1L5 FERMT2 FGB FGF13 FGF9 FGFBP3 FGFRL1 FGG FHOD3 FIZ1 FKBP10 FKBP7 FKBP9 FLRT1 FLRT2 FLRT3 FLT1 FMO4 FMOD FN1 FNDC3A FNDC5 FOLR1 FOXA1 FOXA2 FOXC1 FOXD2 FOXD4 FOXF1 FOXF2 FOXI1 FOXJ2 FOXL1 FOXO1 FOXP2 FOXP4 FOXQ1 FRAS1 FREM1 FREM2 FRMD4A FRRS1 FRY FRZB FSCN2 FSD1L FST FSTL1 FSTL5 FTCD FUT2 FUT9 FYB2 FYTTD1 FZD1 FZD2 FZD4 FZD7 GAB2 GABRP GAD1 GADL1 GAL3ST3 GALC GALNT4 GALNT5 GAS1 GAS2 GATA3 GATA6 GATAD2B GCK GCNT4 GDAP1 GDF6 GHR GJB1 GLI3 GLIS1 GLP2R GLYATL1 GLYATL2 GNB3 GNG2 GNPAT GNPDA2 GNRH2 GOLM2 GP2 GPC6 GPD1 GPD1L GPER1 GPR135 GPR137C GPR161 GPR162 GPR20 GPR21 GPR35 GPR39 GPRASP1 GPRIN2 GPSM1 GPSM2 GPT GPX8 GREB1L GRHL2 GRIK1 GRIN2B GRK1 GRM1 GRM3 GRM7 GRP GRPR GSC GTF2IRD2 GTF2IRD2B GUCY1A1 GUCY1A2 GULP1 H1-0 HAAO HABP2 HAL HAND2 HAPLN1 HAPLN4 HAS2 HCN1 HCN3 HCRTR1 HDGF HECTD2 HECW1 HEPH HERPUD2 HES1 HEY1 HGD HGSNAT HHAT HHIP HHLA2 HIF3A HIVEP1 HLX HMCN1 HMGA2 HMGCLL1 HMGCS2 HNF1A HNF1B HOMEZ HOOK2 HOXA10 HOXB5 HOXB6 HOXC4 HOXD10 HOXD11 HPGD HPN HPX HRC HS3ST3B1 HSD17B14 HSD17B2 HSF2 HTR1E HTR2A HUNK IAPP ICA1L ID2 IDH2 IDS IFT140 IFT80 IFT81 IGDCC4 IGFALS IGFBP5 IGSF21 IGSF5 IGSF9 IKZF2 IL11RA IL17RC IL17RE IL36RN ING4 INKA1 INPPL1 INS-IGF2 INSC INSRR IP6K3 IQCN IQSEC3 IRAG2 IRS1 IRX3 IRX5 ISL1 ISM1 ISOC1 ISX ITGA5 ITGA8 ITGB6 ITGB8 ITIH2 ITIH5 ITPKB ITPRID2 IVNS1ABP JAKMIP2 JPH2 KALRN KANK1 KANK2 KANK4 KATNIP KAZALD1 KBTBD11 KCNA1 KCNAB3 KCNF1 KCNJ16 KCNJ2 KCNJ3 KCNK2 KCNMB2 KCNRG KCTD11 KCTD18 KCTD20 KDM6B KHDRBS2 KHNYN KIAA1328 KIAA1614 KIDINS220 KIF26B KIFAP3 KITLG KL KLF12 KLHDC1 KLHDC10 KLHDC7A KLHDC8B KLHL13 KLHL14 KLHL20 KLHL22 KLHL23 KLHL26 KLHL30 KLHL31 KLHL41 KLHL42 KLHL5 KLHL8 KLHL9 KMT2E KRCC1 KRT17 KRT19 KRT222 KRT5 KY LAMB2 LANCL1 LBH LBX2 LCN2 LGI2 LGR5 LHFPL2 LIFR LIN52 LINGO2 LIX1 LMNTD1 LMO3 LMO7 LMOD2 LMTK1 LMX1A LNP1 LNPK LOX LOXL4 LPA LPGAT1 LRATD1 LRIG3 LRP1 LRP12 LRP2 LRP5 LRRC1 LRRC17 LRRC24 LRRC49 LRRC7 LRRIQ1 LRRK2 LRRN1 LSAMP LTBP1 LTBP3 LURAP1L LUZP2 LY6G6D LYPD6 LYPD6B LYRM9 LZTFL1 LZTS2 MAB21L1 MAB21L2 MAB21L4 MACIR MACROH2A1 MACROH2A2 MAF MAGED1 MAGED4B MAGEH1 MAGI3 MAML2 MAML3 MAMSTR MAN1A1 MANEA MAP3K13 MAP3K20 MAP4K5 MAP7D1 MAPK10 MAPK8IP3 MARCKS MARVELD1 MASP1 MAST4 MATCAP2 MATN3 MB MBD5 MBTPS1 MCC MCF2L MECOM MED12 MEGF6 MEGF8 MEGF9 MEIS1 MEIS2 MEP1A METTL24 MEX3A MEX3B MFAP2 MGAT5 MIB1 MINDY1 MIPOL1 MISP MLLT3 MME MMP10 MMP13 MMP14 MMP16 MNS1 MOAP1 MON2 MORN4 MPPED1 MPZL1 MPZL3 MRC2 MRTFB MSANTD4 MSI1 MSL1 MST1 MSTN MSX1 MTERF2 MTHFD2L MTMR11 MTSS2 MTTP MUC17 MUC2 MUC6 MVB12B MXRA8 MYBPH MYEF2 MYH6 MYL3 MYL4 MYL7 MYLK4 MYO15B MYO3B MYO6 MYOCD MYORG MYRF MZF1 NAA40 NAALAD2 NAALADL2 NAB1 NAB2 NADK2 NAT2 NAT8 NAV2 NBEA NBPF1 NBPF10 NBPF14 NBPF15 NBPF9 NCKAP5 NCOA6 NCS1 NDN NDNF NDRG2 NEBL NECTIN3 NEDD9 NEO1 NET1 NEU4 NFASC NFATC4 NGF NHERF4 NHS NID1 NID2 NINL NKAIN2 NLGN3 NME4 NME7 NME9 NOL4L NOTCH2 NOTCH3 NOTCH4 NOTUM NOXA1 NPC1L1 NPHP1 NPHP3 NPNT NPR2 NPR3 NPY NR0B2 NR2C2 NR2F1 NREP NRG2 NRIP1 NRIP2 NRP1 NRP2 NRXN1 NT5DC2 NTF3 NTF4 NTM NTN1 NTN3 NTN5 NTS NUDT17 NUMA1 NUTM2A NUTM2D NWD2 NXPH1 NXPH4 NYNRIN OBSCN OBSL1 OCA2 OGG1 OLFM4 OLFML2A OLFML3 OPCML OPHN1 ORAI2 ORAI3 OSBP2 OSR1 OTX1 OXER1 OXR1 P2RY1 P3H2 P3H3 P3H4 PABPC4L PACS2 PAM PAMR1 PAPPA2 PAPSS1 PARD3B PARD6G PAX7 PAX9 PBLD PBX2 PCBP4 PCDH10 PCDH18 PCDH20 PCDH7 PCDH8 PCDHA8 PCDHB10 PCDHB11 PCDHB13 PCDHB14 PCDHB2 PCDHB5 PCDHB6 PCDHB8 PCED1A PCK1 PCLAF PCNX4 PCOLCE PCP4 PCSK2 PDE10A PDE11A PDE3A PDE4D PDE5A PDE9A PDGFC PDGFD PDGFRB PDK2 PDLIM7 PDX1 PDZK1 PDZRN3 PFKM PGA3 PGA5 PGAP1 PGCKA1 PHC2 PHEX PHF21A PHLDB2 PIEZO2 PIGR PIGZ PIK3C2B PIK3C2G PIK3R1 PITX1 PITX2 PKD1 PKDCC PKHD1 PKNOX2 PKP4 PLA2G12B PLAGL1 PLAGL2 PLCB1 PLCE1 PLCH1 PLCL1 PLCL2 PLEKHA6 PLEKHG2 PLEKHG3 PLEKHH2 PLEKHM3 PLK2 PLPPR1 PLPPR5 PLSCR3 PLXNA2 PLXNA3 PLXNB1 PM20D2 POFUT2 POFUT4 POGLUT3 PON2 POU2AF3 PPARA PPARGC1A PPFIBP1 PPFIBP2 PPP1R3E PPP3CA PRDM11 PRDM16 PRDM5 PRDM6 PRICKLE2 PRIMPOL PRKAA2 PRKACB PRKCE PRKD1 PRKG1 PRKG2 PRLR PROM2 PROSER3 PROX1 PRR15L PRR16 PRR18 PRRG2 PRRT1 PRRT2 PRSS1 PRTFDC1 PRTG PSCA PTCHD4 PTGDR2 PTGER1 PTGR3 PTHLH PTK6 PTMS PTN PTPN13 PTPN21 PTPRK PTPRM PTPRT PTX3 PURG PXK PXYLP1 RAB17 RAB25 RAB27B RAB38 RABGAP1 RABL2A RAI1 RALGDS RALGPS1 RAPGEFL1 RARA RARB RARG RASEF RASL10B RASSF10 RASSF6 RASSF9 RB1 RBBP8NL RBFOX2 RBL2 RBM20 RBP3 RD3 REG4 RELN REPIN1 RFLNA RFTN2 RGL2 RGMB RGN RGS12 RGS13 RGS5 RGS6 RGS9BP RHOB RHOBTB1 RHOBTB3 RHOU RILPL1 RIPK1 RIPOR2 RIT1 RNASEL RND3 RNF103 RNF112 RNF128 RNF144A RNF146 RNF152 RNF169 RNF208 RO60 ROBO1 ROBO2 ROR1 ROR2 RORA RPGRIP1L RPH3AL RPS6KA3 RSPO2 RSPO3 RTL5 RTL6 RTL8B RTL8C RUFY2 RWDD2B RXRA S1PR3 SALL1 SAMD10 SAMD11 SAMD14 SAMD5 SANBR SARDH SARM1 SATB1 SATB2 SAXO2 SBF2 SCARA3 SCARF2 SCGN SCMH1 SCN2B SCN4B SCN7A SCTR SCUBE3 SDC1 SDC3 SDK1 SEC16B SELENBP1 SELENOP SEMA3D SEMA3E SEMA3F SEMA3G SEMA4F SEMA4G SEMA5A SEMA5B SEMA6D SENP7 SERINC2 SERPINA10 SERPINA6 SERPINI1 SERTAD2 SETBP1 SFRP1 SFT2D3 SFTA2 SGCA SGCE SGCZ SGK2 SGPP1 SH3BP5 SH3D19 SH3YL1 SHANK2 SHH SHISA2 SHISA6 SHOX2 SHROOM1 SHROOM4 SHTN1 SIK2 SIPA1L3 SIX5 SLC10A7 SLC13A2 SLC15A2 SLC17A4 SLC1A1 SLC22A17 SLC22A2 SLC22A3 SLC22A5 SLC22A7 SLC22A8 SLC23A1 SLC23A3 SLC26A1 SLC26A2 SLC29A4 SLC2A10 SLC2A4RG SLC30A10 SLC34A3 SLC35E2B SLC38A3 SLC38A4 SLC39A2 SLC39A5 SLC39A6 SLC3A1 SLC40A1 SLC44A3 SLC44A4 SLC44A5 SLC46A1 SLC4A4 SLC5A3 SLC5A9 SLC6A15 SLC6A4 SLC7A9 SLC9B2 SLCO1C1 SLIT3 SLITRK3 SLITRK6 SMAD9 SMARCA1 SMARCD3 SMIM24 SMO SMPX SMTNL2 SMYD1 SNCA SNCAIP SNTB1 SNURF SNX1 SORBS2 SORCS3 SORD SOS1 SOSTDC1 SOWAHA SOX11 SOX12 SOX5 SOX6 SPAG16 SPAG17 SPATA20 SPATS2L SPDEF SPEF2 SPEG SPHK2 SPIN2A SPINK1 SPOCK3 SPOP SPTLC3 SPTSSB SPX SRC SRGAP3 SSBP2 SSTR5 ST3GAL1 ST6GAL2 ST6GALNAC5 ST8SIA1 ST8SIA2 STAP2 STC1 STK38 STON1 STOX1 STRA6 STX19 SUCLG2 SUFU SULT1B1 SULT1C2 SULT1E1 SUMF1 SUN2 SUOX SVIL SYDE1 SYNE3 SYNE4 SYNGAP1 SYNGR1 SYNJ2 SYT10 SYT4 SYT9 SYTL5 TAFA1 TANC1 TAS2R10 TAS2R14 TAS2R50 TBC1D19 TBC1D32 TBC1D9 TBL1X TBX15 TBX2 TBX3 TCAF1 TCEA3 TCF12 TCF4 TCF7L2 TCP11L2 TCTN1 TCTN2 TEAD1 TEAD3 TECTA TENM2 TENM4 TENT5A TET2 TGFB2 THBS3 THPO THRB THSD4 TIPARP TLCD4 TLCD5 TLL1 TM4SF18 TM4SF20 TM4SF4 TM7SF2 TMC4 TMEM100 TMEM106C TMEM107 TMEM14A TMEM169 TMEM17 TMEM170B TMEM178A TMEM198 TMEM216 TMEM253 TMEM263 TMEM59L TMEM79 TMEM88 TMEM98 TMLHE TMPRSS13 TMPRSS2 TMTC2 TNC TNFRSF11A TNFRSF19 TNFSF15 TNIK TNN TNNC1 TNNI1 TNNT2 TNS2 TOM1L1 TOX3 TP53I11 TP53I3 TP53INP1 TP63 TPPP3 TRAPPC9 TRIB2 TRIL TRIM3 TRIM5 TRIM67 TRIO TRO TRPC1 TRPC4 TRPC6 TRPM5 TRPV6 TSKU TSPAN1 TSPAN11 TSPAN2 TSPAN8 TSPOAP1 TSPYL4 TTC23 TTC28 TTC3 TTC33 TTC38 TTC9 TTLL3 TTN TTR TUB TUBB1 TWSG1 TXNDC16 UBE2E3 UBE2J1 UBQLN2 UGT8 UHRF2 UNC13C UNC5C UNC5CL UPK1B UPK2 UPK3A USH1C USH2A USP3 USP30 UTRN VANGL2 VASN VAX2 VCAN VEGFA VEPH1 VGLL1 VGLL4 VIL1 VILL VIPR2 VLDLR VPS13B VPS37D VPS9D1 VSTM2L VTCN1 VWA7 WASF1 WDR17 WDR31 WDR35 WDR86 WEE2 WFIKKN1 WIF1 WLS WNT11 WNT4 WNT5A XKR5 XPNPEP2 XXYLT1 YAF2 YAP1 YPEL1 ZBED3 ZBTB12 ZBTB22 ZBTB38 ZBTB4 ZBTB41 ZBTB47 ZC3H12B ZC3H6 ZC4H2 ZCCHC12 ZCCHC18 ZCCHC3 ZDHHC2 ZDHHC21 ZFHX3 ZFP14 ZFP90 ZFTA ZHX2 ZKSCAN7 ZMIZ1 ZMYND11 ZNF112 ZNF135 ZNF197 ZNF214 ZNF219 ZNF224 ZNF248 ZNF251 ZNF280D ZNF319 ZNF322 ZNF333 ZNF362 ZNF396 ZNF404 ZNF41 ZNF423 ZNF425 ZNF436 ZNF439 ZNF467 ZNF491 ZNF497 ZNF503 ZNF512 ZNF518B ZNF536 ZNF583 ZNF584 ZNF599 ZNF608 ZNF624 ZNF627 ZNF629 ZNF660 ZNF664 ZNF70 ZNF703 ZNF711 ZNF740 ZNF774 ZNF785 ZNF792 ZNF827 ZNF843 ZNF846 ZNF853 ZNF862 ZSCAN23 ZSCAN26 ZSWIM6 ZSWIM8

Column: NIHMS977848-supplement-6.xlsx-PureEmbryonal_to_NonSemOREmbry-Unnamed_622
Caption: we defined a ranked series of miRNAs that distinguish seminoma, EC, and other NSGCTs (**Table S5**)
Genes (1637): AADAT ABAT ABCC6 ABCC9 ABHD4 ABHD8 ABL1 ACADSB ACAP3 ACKR3 ACOX2 ACTA1 ACTC1 ACVR2A ACY3 ADAMTS1 ADAMTS18 ADAMTS19 ADAMTS3 ADAMTS6 ADAMTS7 ADAMTS8 ADAMTS9 ADCY2 ADCY5 ADCY6 ADCY8 ADGRB2 ADGRF4 ADGRL3 ADH6 ADRA1A ADRB3 ADSS1 AFP AGPAT3 AGPAT4 AGR2 AGRN AGT AGXT AHDC1 AHNAK AHSG AJM1 AJUBA AK3 AK9 AKAP13 AKAP19 AKAP6 AKR1D1 ALCAM ALDH3B2 ALDH5A1 ALDOB ALK ALPI ALPK2 ALPK3 ALX1 AMBP AMOT AMOTL1 ANG ANGPT2 ANKAR ANKMY1 ANKMY2 ANKRD1 ANKRD36 ANKRD50 ANKRD52 ANKRD6 ANKS1B ANKS4B ANO8 ANOS1 ANPEP ANTXR1 ANXA9 APCDD1 APCDD1L APOA4 APOBEC2 APOLD1 APOM APPBP2 APPL2 ARB2A ARHGAP21 ARHGAP24 ARHGAP28 ARHGAP35 ARHGAP6 ARHGEF17 ARHGEF4 ARHGEF40 ARL10 ARL14 ARMCX3 ARMCX6 ARNT2 ARSB ARSJ ASAP2 ASB13 ASB16 ASCL4 ASGR1 ASXL1 ATAT1 ATF7 ATOH7 ATOSA ATP10B ATP13A4 ATP1A2 ATP1B1 ATP2B2 ATP9A ATXN7L3B AUTS2 B3GALNT1 B3GALT1 B3GAT2 B3GNT8 B3GNT9 BAHCC1 BAZ1A BAZ2B BBS1 BBS10 BBS5 BCAM BCAR3 BCAS1 BCAT2 BCHE BCKDHB BCL2L2 BCL7C BCO1 BCORL1 BDKRB2 BIVM BLTP1 BMF BMP1 BMP2 BMP3 BMP4 BMP5 BMP7 BMPER BRINP3 BRSK1 BTBD19 BTBD3 C10orf71 C14orf132 C15orf62 C17orf100 C17orf78 C1QL4 C1QTNF3 C1QTNF7 C1RL C1orf116 C1orf198 C1orf21 C20orf204 C20orf96 C21orf58 C22orf15 C2orf72 C3orf18 C4orf36 C5 C5orf24 CA11 CA14 CABLES2 CACNA1C CACNA1D CACNA1G CADM1 CADM4 CALML4 CAMK2A CAMK2D CAP2 CAPN13 CAPN14 CAPN6 CAPN7 CAPN8 CAPN9 CARD8 CARF CASK CASP12 CBLB CBLN2 CBX5 CCBE1 CCDC102A CCDC122 CCDC142 CCDC148 CCDC154 CCDC177 CCDC183 CCDC191 CCDC30 CCDC40 CCDC68 CCDC85A CCDC92 CCL15 CCND1 CCND2 CCNG2 CD1A CD99L2 CDC14A CDC20B CDC42EP3 CDH12 CDH13 CDH17 CDH20 CDH22 CDH24 CDH6 CDHR2 CDHR3 CDHR5 CDK19 CEACAM5 CELF2 CELSR1 CEP162 CEP290 CERK CERS6 CFAP44 CFC1B CFL2 CFTR CGB7 CHD7 CHD9 CHMP3 CHN1 CHRM2 CHRM3 CHRNG CHST9 CIC CITED2 CIZ1 CLCF1 CLDN18 CLDN19 CLDN2 CLHC1 CLIC6 CLIP2 CLIP4 CLSTN3 CLUL1 CLVS2 CLXN CMTM5 CNIH3 CNKSR3 CNN3 CNTN3 CNTN5 CNTN6 CNTNAP1 CNTNAP4 CNTRL COBLL1 COL13A1 COL18A1 COL19A1 COL21A1 COL23A1 COL24A1 COL27A1 COL2A1 COL4A1 COL4A2 COL4A5 COL4A6 COL5A2 COL9A2 COLEC12 COLGALT2 COLQ CPA6 CPED1 CPLANE1 CPS1 CPZ CRABP2 CRACD CRACR2B CRB2 CREB3L3 CROT CRTC3 CRX CSAD CSGALNACT2 CSMD3 CSPG4 CSRNP3 CST4 CSTPP1 CTDSP2 CTF1 CTNNB1 CTSE CTTNBP2 CUBN CUEDC1 CUEDC2 CUL7 CUL9 CXCL14 CXCL6 CXXC4 CYP26A1 CYP26B1 CYP2J2 CYP2W1 CYP3A5 CYP4A11 CYP4F3 CYP4X1 CYTL1 D2HGDH DACH2 DACT3 DBH DCAF5 DCBLD2 DCDC2 DCHS1 DCLK2 DCX DDAH2 DDHD2 DDR1 DDR2 DENND11 DENND5B DGKB DHFR2 DIO1 DIO3 DIP2A DIP2C DIPK2A DIRAS2 DISP1 DKK1 DLL1 DLX5 DMPK DNAJC22 DNM1 DOCK1 DOK4 DOK6 DPP10 DSCAM DTX3 DTX4 DUOX2 DUSP19 DUSP6 DYNLT5 DZIP1 DZIP1L EBF2 EBF4 EDAR EDNRA EDNRB EEF1AKMT3 EEPD1 EFCAB7 EFEMP2 EFHC1 EFNA1 EFNA5 EFNB1 EFNB3 EFS EGF EGFR EHBP1 EHD3 EHF ELAC1 ELOVL2 EME2 EMILIN3 EML1 EMP1 EMP2 ENAM ENC1 ENKUR ENPEP ENPP7 ENTPD3 ENTPD5 EPC1 EPHA3 EPHA4 EPHB2 EPHB3 EPHX2 EPM2AIP1 EPS8L3 EPX ERLN ERP27 ESPNL ESRRG ETS2 EVC EXD2 EXT1 EYA1 EYA2 F10 F2RL2 F7 FAAH2 FABP1 FABP7 FADS1 FAM111A FAM111B FAM114A1 FAM131A FAM131C FAM13A FAM161B FAM167A FAM171A1 FAM171A2 FAM171B FAM174B FAM181B FAM217B FAM227B FAM3D FAM89A FAM8A1 FARP1 FARP2 FAT3 FAT4 FAXDC2 FBLN7 FBN2 FBN3 FBXL2 FBXO17 FBXO3 FBXW8 FCER1A FER1L5 FERMT2 FGB FGF13 FGF9 FGFBP3 FGFRL1 FGG FHOD3 FIZ1 FKBP10 FKBP7 FKBP9 FLRT1 FLRT2 FLRT3 FLT1 FMO4 FMOD FN1 FNDC3A FNDC5 FOLR1 FOXA1 FOXA2 FOXC1 FOXD2 FOXD4 FOXF1 FOXF2 FOXI1 FOXJ2 FOXL1 FOXO1 FOXP2 FOXP4 FOXQ1 FRAS1 FREM1 FREM2 FRMD4A FRRS1 FRY FRZB FSCN2 FSD1L FST FSTL1 FSTL5 FTCD FUT2 FUT9 FYB2 FYTTD1 FZD1 FZD2 FZD4 FZD7 GAB2 GABRP GAD1 GADL1 GAL3ST3 GALC GALNT4 GALNT5 GAS1 GAS2 GATA3 GATA6 GATAD2B GCK GCNT4 GDAP1 GDF6 GHR GJB1 GLI3 GLIS1 GLP2R GLYATL1 GLYATL2 GNB3 GNG2 GNPAT GNPDA2 GNRH2 GOLM2 GP2 GPC6 GPD1 GPD1L GPER1 GPR135 GPR137C GPR161 GPR162 GPR20 GPR21 GPR35 GPR39 GPRASP1 GPRIN2 GPSM1 GPSM2 GPT GPX8 GREB1L GRHL2 GRIK1 GRIN2B GRK1 GRM1 GRM3 GRM7 GRP GRPR GSC GTF2IRD2 GTF2IRD2B GUCY1A1 GUCY1A2 GULP1 H1-0 HAAO HABP2 HAL HAND2 HAPLN1 HAPLN4 HAS2 HCN1 HCN3 HCRTR1 HDGF HECTD2 HECW1 HEPH HERPUD2 HES1 HEY1 HGD HGSNAT HHAT HHIP HHLA2 HIF3A HIVEP1 HLX HMCN1 HMGA2 HMGCLL1 HMGCS2 HNF1A HNF1B HOMEZ HOOK2 HOXA10 HOXB5 HOXB6 HOXC4 HOXD10 HOXD11 HPGD HPN HPX HRC HS3ST3B1 HSD17B14 HSD17B2 HSF2 HTR1E HTR2A HUNK IAPP ICA1L ID2 IDH2 IDS IFT140 IFT80 IFT81 IGDCC4 IGFALS IGFBP5 IGSF21 IGSF5 IGSF9 IKZF2 IL11RA IL17RC IL17RE IL36RN ING4 INKA1 INPPL1 INS-IGF2 INSC INSRR IP6K3 IQCN IQSEC3 IRAG2 IRS1 IRX3 IRX5 ISL1 ISM1 ISOC1 ISX ITGA5 ITGA8 ITGB6 ITGB8 ITIH2 ITIH5 ITPKB ITPRID2 IVNS1ABP JAKMIP2 JPH2 KALRN KANK1 KANK2 KANK4 KATNIP KAZALD1 KBTBD11 KCNA1 KCNAB3 KCNF1 KCNJ16 KCNJ2 KCNJ3 KCNK2 KCNMB2 KCNRG KCTD11 KCTD18 KCTD20 KDM6B KHDRBS2 KHNYN KIAA1328 KIAA1614 KIDINS220 KIF26B KIFAP3 KITLG KL KLF12 KLHDC1 KLHDC10 KLHDC7A KLHDC8B KLHL13 KLHL14 KLHL20 KLHL22 KLHL23 KLHL26 KLHL30 KLHL31 KLHL41 KLHL42 KLHL5 KLHL8 KLHL9 KMT2E KRCC1 KRT17 KRT19 KRT222 KRT5 KY LAMB2 LANCL1 LBH LBX2 LCN2 LGI2 LGR5 LHFPL2 LIFR LIN52 LINGO2 LIX1 LMNTD1 LMO3 LMO7 LMOD2 LMTK1 LMX1A LNP1 LNPK LOX LOXL4 LPA LPGAT1 LRATD1 LRIG3 LRP1 LRP12 LRP2 LRP5 LRRC1 LRRC17 LRRC24 LRRC49 LRRC7 LRRIQ1 LRRK2 LRRN1 LSAMP LTBP1 LTBP3 LURAP1L LUZP2 LY6G6D LYPD6 LYPD6B LYRM9 LZTFL1 LZTS2 MAB21L1 MAB21L2 MAB21L4 MACIR MACROH2A1 MACROH2A2 MAF MAGED1 MAGED4B MAGEH1 MAGI3 MAML2 MAML3 MAMSTR MAN1A1 MANEA MAP3K13 MAP3K20 MAP4K5 MAP7D1 MAPK10 MAPK8IP3 MARCKS MARVELD1 MASP1 MAST4 MATCAP2 MATN3 MB MBD5 MBTPS1 MCC MCF2L MECOM MED12 MEGF6 MEGF8 MEGF9 MEIS1 MEIS2 MEP1A METTL24 MEX3A MEX3B MFAP2 MGAT5 MIB1 MINDY1 MIPOL1 MISP MLLT3 MME MMP10 MMP13 MMP14 MMP16 MNS1 MOAP1 MON2 MORN4 MPPED1 MPZL1 MPZL3 MRC2 MRTFB MSANTD4 MSI1 MSL1 MST1 MSTN MSX1 MTERF2 MTHFD2L MTMR11 MTSS2 MTTP MUC17 MUC2 MUC6 MVB12B MXRA8 MYBPH MYEF2 MYH6 MYL3 MYL4 MYL7 MYLK4 MYO15B MYO3B MYO6 MYOCD MYORG MYRF MZF1 NAA40 NAALAD2 NAALADL2 NAB1 NAB2 NADK2 NAT2 NAT8 NAV2 NBEA NBPF1 NBPF10 NBPF14 NBPF15 NBPF9 NCKAP5 NCOA6 NCS1 NDN NDNF NDRG2 NEBL NECTIN3 NEDD9 NEO1 NET1 NEU4 NFASC NFATC4 NGF NHERF4 NHS NID1 NID2 NINL NKAIN2 NLGN3 NME4 NME7 NME9 NOL4L NOTCH2 NOTCH3 NOTCH4 NOTUM NOXA1 NPC1L1 NPHP1 NPHP3 NPNT NPR2 NPR3 NPY NR0B2 NR2C2 NR2F1 NREP NRG2 NRIP1 NRIP2 NRP1 NRP2 NRXN1 NT5DC2 NTF3 NTF4 NTM NTN1 NTN3 NTN5 NTS NUDT17 NUMA1 NUTM2A NUTM2D NWD2 NXPH1 NXPH4 NYNRIN OBSCN OBSL1 OCA2 OGG1 OLFM4 OLFML2A OLFML3 OPCML OPHN1 ORAI2 ORAI3 OSBP2 OSR1 OTX1 OXER1 OXR1 P2RY1 P3H2 P3H3 P3H4 PABPC4L PACS2 PAM PAMR1 PAPPA2 PAPSS1 PARD3B PARD6G PAX7 PAX9 PBLD PBX2 PCBP4 PCDH10 PCDH18 PCDH20 PCDH7 PCDH8 PCDHA8 PCDHB10 PCDHB11 PCDHB13 PCDHB14 PCDHB2 PCDHB5 PCDHB6 PCDHB8 PCED1A PCK1 PCLAF PCNX4 PCOLCE PCP4 PCSK2 PDE10A PDE11A PDE3A PDE4D PDE5A PDE9A PDGFC PDGFD PDGFRB PDK2 PDLIM7 PDX1 PDZK1 PDZRN3 PFKM PGA3 PGA5 PGAP1 PGCKA1 PHC2 PHEX PHF21A PHLDB2 PIEZO2 PIGR PIGZ PIK3C2B PIK3C2G PIK3R1 PITX1 PITX2 PKD1 PKDCC PKHD1 PKNOX2 PKP4 PLA2G12B PLAGL1 PLAGL2 PLCB1 PLCE1 PLCH1 PLCL1 PLCL2 PLEKHA6 PLEKHG2 PLEKHG3 PLEKHH2 PLEKHM3 PLK2 PLPPR1 PLPPR5 PLSCR3 PLXNA2 PLXNA3 PLXNB1 PM20D2 POFUT2 POFUT4 POGLUT3 PON2 POU2AF3 PPARA PPARGC1A PPFIBP1 PPFIBP2 PPP1R3E PPP3CA PRDM11 PRDM16 PRDM5 PRDM6 PRICKLE2 PRIMPOL PRKAA2 PRKACB PRKCE PRKD1 PRKG1 PRKG2 PRLR PROM2 PROSER3 PROX1 PRR15L PRR16 PRR18 PRRG2 PRRT1 PRRT2 PRSS1 PRTFDC1 PRTG PSCA PTCHD4 PTGDR2 PTGER1 PTGR3 PTHLH PTK6 PTMS PTN PTPN13 PTPN21 PTPRK PTPRM PTPRT PTX3 PURG PXK PXYLP1 RAB17 RAB25 RAB27B RAB38 RABGAP1 RABL2A RAI1 RALGDS RALGPS1 RAPGEFL1 RARA RARB RARG RASEF RASL10B RASSF10 RASSF6 RASSF9 RB1 RBBP8NL RBFOX2 RBL2 RBM20 RBP3 RD3 REG4 RELN REPIN1 RFLNA RFTN2 RGL2 RGMB RGN RGS12 RGS13 RGS5 RGS6 RGS9BP RHOB RHOBTB1 RHOBTB3 RHOU RILPL1 RIPK1 RIPOR2 RIT1 RNASEL RND3 RNF103 RNF112 RNF128 RNF144A RNF146 RNF152 RNF169 RNF208 RO60 ROBO1 ROBO2 ROR1 ROR2 RORA RPGRIP1L RPH3AL RPS6KA3 RSPO2 RSPO3 RTL5 RTL6 RTL8B RTL8C RUFY2 RWDD2B RXRA S1PR3 SALL1 SAMD10 SAMD11 SAMD14 SAMD5 SANBR SARDH SARM1 SATB1 SATB2 SAXO2 SBF2 SCARA3 SCARF2 SCGN SCMH1 SCN2B SCN4B SCN7A SCTR SCUBE3 SDC1 SDC3 SDK1 SEC16B SELENBP1 SELENOP SEMA3D SEMA3E SEMA3F SEMA3G SEMA4F SEMA4G SEMA5A SEMA5B SEMA6D SENP7 SERINC2 SERPINA10 SERPINA6 SERPINI1 SERTAD2 SETBP1 SFRP1 SFT2D3 SFTA2 SGCA SGCE SGCZ SGK2 SGPP1 SH3BP5 SH3D19 SH3YL1 SHANK2 SHH SHISA2 SHISA6 SHOX2 SHROOM1 SHROOM4 SHTN1 SIK2 SIPA1L3 SIX5 SLC10A7 SLC13A2 SLC15A2 SLC17A4 SLC1A1 SLC22A17 SLC22A2 SLC22A3 SLC22A5 SLC22A7 SLC22A8 SLC23A1 SLC23A3 SLC26A1 SLC26A2 SLC29A4 SLC2A10 SLC2A4RG SLC30A10 SLC34A3 SLC35E2B SLC38A3 SLC38A4 SLC39A2 SLC39A5 SLC39A6 SLC3A1 SLC40A1 SLC44A3 SLC44A4 SLC44A5 SLC46A1 SLC4A4 SLC5A3 SLC5A9 SLC6A15 SLC6A4 SLC7A9 SLC9B2 SLCO1C1 SLIT3 SLITRK3 SLITRK6 SMAD9 SMARCA1 SMARCD3 SMIM24 SMO SMPX SMTNL2 SMYD1 SNCA SNCAIP SNTB1 SNURF SNX1 SORBS2 SORCS3 SORD SOS1 SOSTDC1 SOWAHA SOX11 SOX12 SOX5 SOX6 SPAG16 SPAG17 SPATA20 SPATS2L SPDEF SPEF2 SPEG SPHK2 SPIN2A SPINK1 SPOCK3 SPOP SPTLC3 SPTSSB SPX SRC SRGAP3 SSBP2 SSTR5 ST3GAL1 ST6GAL2 ST6GALNAC5 ST8SIA1 ST8SIA2 STAP2 STC1 STK38 STON1 STOX1 STRA6 STX19 SUCLG2 SUFU SULT1B1 SULT1C2 SULT1E1 SUMF1 SUN2 SUOX SVIL SYDE1 SYNE3 SYNE4 SYNGAP1 SYNGR1 SYNJ2 SYT10 SYT4 SYT9 SYTL5 TAFA1 TANC1 TAS2R10 TAS2R14 TAS2R50 TBC1D19 TBC1D32 TBC1D9 TBL1X TBX15 TBX2 TBX3 TBXT TCAF1 TCEA3 TCF12 TCF4 TCF7L2 TCP11L2 TCTN1 TCTN2 TEAD1 TEAD3 TECTA TENM2 TENM4 TENT5A TET2 TGFB2 THBS3 THPO THRB THSD4 TIPARP TLCD4 TLCD5 TLL1 TM4SF18 TM4SF20 TM4SF4 TM7SF2 TMC4 TMEM100 TMEM106C TMEM107 TMEM14A TMEM169 TMEM17 TMEM170B TMEM178A TMEM198 TMEM216 TMEM253 TMEM263 TMEM59L TMEM79 TMEM88 TMEM98 TMLHE TMPRSS13 TMPRSS2 TMTC2 TNC TNFRSF11A TNFRSF19 TNFSF15 TNIK TNN TNNC1 TNNI1 TNNT2 TNS2 TOM1L1 TOX3 TP53I11 TP53I3 TP53INP1 TP63 TPPP3 TRAPPC9 TRIB2 TRIL TRIM3 TRIM5 TRIM67 TRIO TRO TRPC1 TRPC4 TRPC6 TRPM5 TRPV6 TSKU TSPAN1 TSPAN11 TSPAN2 TSPAN8 TSPOAP1 TSPYL4 TTC23 TTC28 TTC3 TTC33 TTC38 TTC9 TTLL3 TTN TTR TUB TUBB1 TWSG1 TXNDC16 UBE2E3 UBE2J1 UBQLN2 UGT8 UHRF2 UNC13C UNC5C UNC5CL UPK1B UPK2 UPK3A USH1C USH2A USP3 USP30 UTRN VANGL2 VASN VAX2 VCAN VEGFA VEPH1 VGLL1 VGLL4 VIL1 VILL VIPR2 VLDLR VPS13B VPS37D VPS9D1 VSTM2L VTCN1 VWA7 WASF1 WDR17 WDR31 WDR35 WDR86 WEE2 WFIKKN1 WIF1 WLS WNT11 WNT4 WNT5A XKR5 XPNPEP2 XXYLT1 YAF2 YAP1 YPEL1 ZBED3 ZBTB12 ZBTB22 ZBTB38 ZBTB4 ZBTB41 ZBTB47 ZC3H12B ZC3H6 ZC4H2 ZCCHC12 ZCCHC18 ZCCHC3 ZDHHC2 ZDHHC21 ZFHX3 ZFP14 ZFP90 ZFTA ZHX2 ZKSCAN7 ZMIZ1 ZMYND11 ZNF112 ZNF135 ZNF197 ZNF214 ZNF219 ZNF224 ZNF248 ZNF251 ZNF280D ZNF319 ZNF322 ZNF333 ZNF362 ZNF396 ZNF404 ZNF41 ZNF423 ZNF425 ZNF436 ZNF439 ZNF467 ZNF491 ZNF497 ZNF503 ZNF512 ZNF518B ZNF536 ZNF583 ZNF584 ZNF599 ZNF608 ZNF624 ZNF627 ZNF629 ZNF660 ZNF664 ZNF70 ZNF703 ZNF711 ZNF740 ZNF774 ZNF785 ZNF792 ZNF827 ZNF843 ZNF846 ZNF853 ZNF862 ZSCAN23 ZSCAN26 ZSWIM6 ZSWIM8
